Gene lists read by software from the paper's tables and supplementary files (Rummagene). Names were converted to human gene symbols, whatever the organism studied; row order is not kept.

Genes (211): NLRP1 MAP1LC3A TMEM164 BNIP3 PGLYRP1 STING1 CYCS BIRC2 GADD45A SLC7A11 NLRP3 BAK1 ZBP1 FTH1 SCD CTH ALOX15 NIN TNFSF8 FZD7 PANX1 ACSL6 BECN1 IL18 CASP14 ATF4 FTL UCHL1 TNIP1 MDM2 BCL2L1 PLXNB2 BIRC5 AKR1C3 FDFT1 PPM1H TNFRSF10D RIPK1 TREM1 SLC11A2 GSS HRK DFFA ATF3 NOD1 PRUNE2 VDAC3 EGFR MLKL SLC3A2 THBS1 ITPK1 PARK7 TP53 CD70 CXCR3 TNFRSF9 MEFV CASP8 GOT1 AKR1C2 GSDMC ACSL1 CAT BCL2 STEAP3 PCBP2 HSPB1 SLC39A14 GCLC TYMS SAT2 AKT1 TXNRD1 CHMP5 CISD1 NCOA4 CASP4 HMGCR SLC40A1 SLC38A1 CHMP6 DIABLO CASP1 PLG TUBG1 TRPM7 LCN2 NFE2L2 CBS PRNP ATG5 IL6 SERPINF1 CXCL8 TYMP PCBP1 TNFRSF10C BAX MAPK14 ACSL3 MAP1LC3B SP1 CDKN1A VDAC2 PKM RIPK3 TUBB STAT3 GCLM IREB2 NOX1 AIFM2 GCH1 DPYD TNFRSF1A TNFSF10 SFTPA1 BCL10 ITGAM PRDX6 CASP3 AKR1C1 E2F1 FBXW7 BIK FADD FASLG RB1 BNIP3L ADAM17 ANXA5 CD27 NFKB1 SAT1 PCNT TNFRSF10B PHKG2 BACH1 MAP1LC3C NDRG1 NLRP10 TRIM7 ITGAL MAP3K7 CASP7 KEAP1 PTGS2 PPP3CA TFRC TRAF2 CD40 KLHDC10 CFLAR TF FTMT PTEN PIN1 CASP6 CTSB ELAVL1 LTA CASP9 HMOX1 SOD1 PRKAA1 COQ2 LPCAT3 IPMK ACSL4 TP53BP2 BID GSDMD NFKBIA PRTN3 HIPK2 FAS CP ATG7 BCL2L11 POR CYBB TRAF3 SERTAD1 SLC1A5 HSP90AA1 PELI1 BAD WWTR1 GSDME AIM2 YAP1 SDHC GSDMA DPP4 NOX4 SIRT3 HDAC4 RELA TNFAIP3 GNRHR CYLD CSRNP3 OTUB1 HMGB1 SPATA2 GPX4 SLC39A8 NLRP9 PYCARD ACSL5
Column: ADVS-12-2406200-s001.docx-1-Necroptosis

Paper: PMC11809379
